Paper: PMC6875000
Source: Rummagene, which extracts columns of genes from supplementary tables. Genes are given as human symbols even where the study used another organism, and not in the table's order.

Column: BMRI2019-9352581.nxml--OMIM_gene
Caption: 44 duplications, were highly variable in size, ranging from 223 kb to 102,400 kb (**Table 2**)  Characteristics of pCNVs detected by CMA among the 127 patientsSOX5ELNMECP2UBE3AMYBPC3SHANK3CSMD1SHH; KMT2C; DPP6; MNX1CHRM3; AKT3; HNRNPUZIC1; ZIC4TGIF1TP63; FGF12EBF3DLG2SOX7DMRT1CHAMP1; BSVD2CNTN4; CNTN6; ITPR1SHHZMYND11ARID2FMR1; AFF2; IDSZEB2RAB39BGNB1; GABRDSPTAN1ERMARD; TBPHUWE1RAI1; FLCNPAFAH1B1NF1HDAC4CNTN6EHMT1TBX1KANSL1TRIO; CTNND2SHOX; ARSEFBXW11SPASTFOXL2FOXG1CSNK2A1; PDYNPLP1STSSH2B1CHRNA4; KCNQ2MYCNSCN1A; SCN2A; SCN9A
Genes (34): STS, SPAST, FOXL2, UBE3A, MYBPC3, CNTN6, CSMD1, HDAC4, SH2B1, KANSL1, ELN, DLG2, ZEB2, TBX1, DMRT1, SHANK3, SOX7, MECP2, NF1, TGIF1, MYCN, ZMYND11, RAB39B, EBF3, HUWE1, EHMT1, SOX5, ARID2, PLP1, FOXG1, FBXW11, SPTAN1, PAFAH1B1, SHH
